Gene lists read by software from the paper's tables and supplementary files (Rummagene). Names were converted to human gene symbols, whatever the organism studied; row order is not kept.

Genes (49): YWHAB, RPS7, HECTD4, ARCN1, HSPD1, GART, GDI1, ATG4A, VDAC3, ATP5F1A, RPL12, GSTM3, SMS, ASL, EIF4A3, RPS18, RTCA, TFRC, PEPD, GLUL, RPL8, DPP9, ACTN4, IDH2, RPL23A, RPL22, RPL13A, SLFN14, SYNCRIP, NQO2, HADHB, PHB1, HSPA9, P4HB, RPL11, VPS35, RPL7A, EIF3J, MYH9, STAU1, DARS1, PTPN11, RIC8A, RPS2, G3BP1, PCMT1, PGM2L1, CIAPIN1, IPO4
Column: cells-11-00049.nxml--Gene
Caption: healthy individuals, suggesting alterations during erythroid differentiation and reticulocyte maturation in a JAK2V617F context (**Table 3**)  More and less abundant proteins in circulating reticulocytes of PV JAK2V617F patients compared with healthy individuals. The density gradient was used to enrich reticulocyte count from fresh human blood samples following mature red blood and reticulocyte sorting. Whole cell proteome was analyzed using nanoscale liquid chromatography coupled to tandem mass spectrometry (MS/MS). Significantly more or less abundant proteins between groups were analyzed using Student’s t-test p < 0.05 with a protein level fold change cutoff of >1.2; n = 4. Polycythemia Vera (PV), healthy individuals (CT), and V617F mutation in JAK2 (JAK2). Protein cellular localization was defined using UniProt annotation and GO–cellular component data. Subcellular locations: cytoplasm (C), plasma membrane (PM), mitochondria (M), nucleus (N), cytoskeleton (S), endoplasmic reticulum (ER), ribosomes (R), Golgi apparatus (G), and endosome (E)CytoplasmTFRCATP5A1HSPD1MARSPHBMYH9HSPA9IDH2PCMT1VPS35RPL22RIC8AVDAC3RTCAP4HBRPS7RPL23APGM2L1HADHBGLULRPS18RPL11SLFN14RPL8RPL13ARPL7APTPN11GARTARCN1RPL12ASLRPS2G3BP1DARSSYNCRIPYWHABEIF3JATG4ASTAU1SMSDPP9ACTN4NQO2CIAPIN1PEPDHECTD4IPO4GSTM3GDI1EIF4A3

Paper: PMC8750512
